Gene lists read by software from the paper's tables and supplementary files (Rummagene). Names were converted to human gene symbols, whatever the organism studied; row order is not kept.

Genes (16): MTHFR CDKN2A AMPD1 GGH ABCC1 ATIC CEBPE MTHFD1 IKZF1 ABCC3 SHMT1 PIP4K2A SLCO1B1 ARID5B ABCC2 MTRR
Column: main.nxml--Gene
Caption: the samples were genotyped, and (iii) when the control group was not in HWE (**Supplementary Table S2**)  Selection criteria for the inclusion of the polymorphisms investigated in the present studyABCC1ABCC2ABCC3AMPD1ARID5BATICCDKN2ACEBPEGGHIKZF1MTHFD1MTHFRMTRRPIP4K2ASHMT1SLCO1B1

Paper: PMC6906641
